Paper: PMC13608762
Source: Rummagene, which extracts columns of genes from supplementary tables. Genes are given as human symbols even where the study used another organism, and not in the table's order.

Column: v1.xml-Table_1-Group
Genes (6): BAG6, C6orf47, CLIC1, GPANK1, MSH5, PRB3
